Paper: PMC12023379
Source: Rummagene, which extracts columns of genes from supplementary tables. Genes are given as human symbols even where the study used another organism, and not in the table's order.

Column: 12885_2025_14107_MOESM12_ESM.docx-0-Gene_marker
Genes (24): CCL2, CCR4, CCR7, CCR8, CD163, CD1C, CD4, CD59, CSF1R, CXCR4, FCER2, FCGR2A, FOXP3, GATA3, IL10, ITGAM, ITGAX, NRP1, STAT4, STAT5B, TBX21, TGFB1, THBD, VSIG4

Column: 12885_2025_14107_MOESM13_ESM.xlsx-Sheet1-Supplementary_Table_2_The_82_neighboring_genes_which_were_mostly_correlated_to_MEF2s_themselves
Genes (71): ADAR, AFF4, AICDA, ANKRD44, ARHGEF6, ARIH1, ARNT, ATXN1L, BCL2, CDC42SE1, CELF2, CEP85L, CLASP1, COQ10B, CR2, CXCL13, DCAF5, DEDD, DESI2, DPP8, ETS1, ETV3, FCAMR, FCER2, FEM1B, FLI1, GIMAP4, GIMAP6, GPATCH8, HAPSTR1, HMG20A, IREB2, ISG20L2, ITGA4, KLF12, MAP3K2, MBNL1, MEF2A, MEF2B, MEF2C, MEF2D, MYO9A, NLRP4, NSD1, PEA15, PIK3CG, PIP4K2A, PIP5K1A, PPP3R1, PTPRC, QSER1, RAB7A, RASSF2, RIT1, SERPINA9, SHC1, SIN3A, SLC9A9, STAG1, STAG3, SWAP70, TAB2, TCL1A, TOR1AIP1, TP53BP2, TRAF6, UBAP2L, VPREB1, WDR26, WIPF1, YY1AP1
